Paper: PMC12418474
Gene lists read by software from the paper's tables and supplementary files (Rummagene). Names were converted to human gene symbols, whatever the organism studied; row order is not kept.

Column: mmc1.xlsx-S3_Initial_Protein_Models-Supplemental_Table_S3_Protein_model_characteristics_generated_from_initial_cohort_of_samples
Genes (849): WIF1, CA9, REN, CRLF1, CPB1, FOLR2, CCL27, SIGLEC15, IL1RN, ST6GAL1, ICAM3, NECTIN4, IL10RA, KIR2DL3, CDH5, TIMD4, CNTNAP2, FCER2, CNTN2, IGF2R, CXCL13, DSG3, SCARF2, COLEC12, THBS2, TREM2, AGR2, TREML2, PCDH1, HAVCR1, FABP1, CRIM1, CLEC4C, HNMT, MME, CTSH, TFF1, IL4, CRIPTO, HYAL1, SLAMF7, CELA3A, DCN, ANPEP, VSTM1, CLEC14A, DSG4, MARCO, AGXT, NFASC, THBS4, PAMR1, TFF3, RBP5, PTPRN2, ADAMTS8, ITGA5, NCAM1, LAG3, AOC1, MSMB, TNC, KLB, IFNLR1, HSPB6, LEPR, IGFBP7, GRN, TMPRSS5, SMPD1, CCL19, GSTA1, ART3, CNPY2, PROK1, CCL23, DPP10, NDRG1, CNTN4, SMPDL3A, EPHX2, EPHB6, SPON2, UMOD, NRP1, LGMN, PI3, EDA2R, IL11, SIGLEC10, CEACAM1, DDR1, CST5, FAM3B, RGMB, WFDC2, AGRP, CTSF, CD200, CHRDL2, DSC2, KRT18, PLA2G2A, TNFRSF11A, COL9A1, ADAM23, JCHAIN, CD209, KLK12, HSD11B1, CES2, KLK1, BOC, DPEP1, TNFRSF10A, GDF15, FGF23, PLAU, VMO1, CLEC4G, NID2, CXCL16, MEP1B, ANGPTL2, QPCT, C19orf12, CXCL12, CDHR2, CSF3, NOS3, COL4A1, PODXL2, BMP6, IL18RAP, FAM3C, DKK3, TNFRSF9, GCNT1, BST1, FLT3, MMP12, CA5A, REG4, C2, HS3ST3B1, CCL7, CNTN3, FCRL6, FASLG, CDH1, CST6, ICAM4, CTSZ, CST7, ANXA10, TNFRSF13B, GPC1, FABP4, VWA1, BAIAP2, NTF3, FRZB, NTRK2, CD4, ITM2A, PRCP, B4GALT1, THBD, GZMA, CD160, CTSO, AGER, AMBP, HPGDS, CDCP1, XPNPEP2, CCL21, MFAP5, ENTPD5, FCRLB, JAM2, PSG1, MMP7, SEZ6L2, BPIFB1, ROBO1, IFNG, KLRD1, CCL11, CEACAM21, CD99, PTS, FURIN, DSG2, OSM, BST2, MFGE8, GP2, CBLN4, KLK6, IL1R2, LRRN1, ALPP, FOLR1, IGFBP4, CTSV, CDON, FCGR2A, CHRDL1, PRL, IGSF3, FABP9, IL1RAP, LY75, AMBN, CLC, RETN, BAG3, CD27, IGFBPL1, IL5RA, MET, CCL15, CXCL6, ENAH, IL33R, B4GAT1, DKK4, LYPD1, LGALS9, TEK, SMOC2, CD83, GALNT2, KIT, FGFR2, STX6, CD1C, LYPD3, CCL4, MMP10, LAMP2, ACP6, CD59, SERPINA12, CCL20, ADGRG2, LHB, PHOSPHO1, CCL8, CRNN, CCL16, CST3, EPHB4, ITGB2, TNFRSF10B, ARNT, C1QA, OSCAR, PLXNB2, MOG, SNCG, APLP1, MLN, NOTCH3, SFTPA2, OMD, CES3, CD79B, MEGF9, PGF, GHRL, PRTG, ICOSLG, SMOC1, APOM, IL17F, KYNU, IL17RA, CD300E, PNLIPRP2, SEMA4C, TGFA, NRCAM, PCDH17, CRX, CD300C, GP1BA, TGFBI, PTPRS, ADAM22, NTRK3, ACE2, KLK8, CHL1, FLT3LG, THOP1, ENTPD6, FSTL3, SCP2, FGFBP1, DKKL1, TFPI2, ACVRL1, FGF21, CXCL1, LAIR1, SCARA5, ITGB6, LIF, PLA2G15, REG3A, CLPS, GGT1, NXPH1, ADGRG1, SPARCL1, PLXDC1, TNFRSF12A, MSLN, IL17C, TNFSF13B, COPE, EPO, TFPI, TNFSF11, HSP90B1, SPINK4, LIFR, MUC13, DLL1, TNFRSF11B, CPA2, LTBR, DPP7, CDH3, ANGPTL4, REG1B, WFIKKN2, SCGB3A2, PRELP, TRIM21, PON2, STC2, GFOD2, LTBP3, ITGA11, PVR, PON3, TNFRSF10C, SLC16A1, SCG2, SDC1, TNFRSF13C, HAVCR2, RGMA, SERPINE1, MERTK, SPINK6, KRT19, KIRREL2, BTN2A1, CCL26, NT5E, NECTIN2, CCL25, CD28, CXADR, PDGFRB, PLA2G7, NRP2, PBLD, CD55, MYOC, OSMR, CD300LG, AGR3, VCAM1, MMP3, FETUB, PRSS2, FUCA1, IGSF8, CSF1, CD58, CLEC7A, IL13RA1, AOC3, CLMP, FLT4, HSPG2, SCGB1A1, NPTN, MMP9, EFNA4, PPY, SLAMF1, IL18R1, NME3, PLAT, IL36R, ICAM5, COL18A1, MDGA1, CTSB, CRELD2, IKZF2, VSIG4, ROR1, RTBDN, IFNGR1, XG, CALB2, CRISP2, FOLR3, ERBB3, CGA, BCAM, THPO, ESM1, COX5B, DLK1, SIGLEC7, NCS1, ADGRE2, ADGRE5, RTN4R, CXCL11, IL12RB1, VAMP5, ANGPTL3, CCN5, CD109, CRH, ITGB1, IL18, PLA2G10, ADAM15, WARS1, SIGLEC9, OPTC, FST, COMP, RNASET2, LTBP2, ARSA, PROC, SLAMF6, CRHBP, ANGPT2, NCAM2, ACY1, CSF2RA, DCTPP1, LY96, IL5, CD99L2, LILRB5, NELL1, CBLIF, CD8A, IL15RA, EGFR, CDH15, ISLR2, ASGR1, CDH17, CGREF1, PAM, CDHR5, CD5, ERBB4, TIMP1, GAS6, ITGAV, CES1, LILRB4, PLIN1, PILRA, MZB1, ODAM, TLR3, CSTB, SIGLEC6, GGT5, SEMA7A, CCN4, GPNMB, TIMP4, IL18BP, NPPC, PCSK9, MEGF10, LILRA2, LRP11, IL3RA, CCN3, KLK13, FAP, COL6A3, SPINK1, ANGPTL1, SERPINA11, ENTPD2, XCL1, DCBLD2, DUOX2, OXT, GFRA3, SLITRK2, FCGR3B, IL2RA, BSG, FCRL3, CRTAM, MSTN, ADAMTS13, HYOU1, F7, BLMH, TNXB, TSHB, ADAMTS15, DPP6, TNFRSF19, ADM, NCAN, PCOLCE, MATN2, IGFBP6, VWF, CCL22, ADGRB3, PM20D1, NAAA, PTH1R, IFNGR2, SIRPA, LAYN, CCL13, OMG, CCL3, SPINK5, CNTN5, L1CAM, OBP2B, NOTCH1, DRAXIN, EPCAM, AMY2A, ZBTB17, ALDH3A1, NPTXR, MIA, MMP13, PIK3IP1, ENPP5, DPP4, FLRT2, AXL, ENPP2, TNFSF10, TNFRSF1B, SPP1, SPOCK1, LILRB1, SSB, PADI2, FCRL2, KLK11, SUSD2, PTGDS, TNF, HAO1, EPHA2, LPL, CXCL17, GOLM2, IDUA, KLK4, STC1, CD163, IL7R, SORT1, CHIT1, WFIKKN1, ST3GAL1, F3, SEZ6L, CD6, CD93, SIGLEC5, FCRL1, ACTA2, TGFBR3, VCAN, MB, LDLR, SIT1, ACP5, MILR1, C4BPB, GALNT3, PDCD1, EFEMP1, CLEC11A, CD14, CD274, BAMBI, LEFTY2, CNDP1, CFC1, HMOX1, FCN2, PRSS8, IL6, CCL2, TMPRSS15, AREG, SSC5D, GSTA3, TNFRSF21, PLA2G1B, CCL24, NPDC1, CD300LF, DUSP3, TNR, RRM2, CCL18, SLAMF8, CD276, GH2, LGALS4, CX3CL1, LAIR2, CTRB1, KIR3DL1, KITLG, FCRL5, ADH4, CXCL9, ACAN, INHBC, FGF19, PIGR, CDH6, TNFRSF1A, SCARB2, IL4R, SCG3, GH1, SPON1, SFTPD, LILRB2, VSTM2L, REG1A, NOMO1, SLITRK6, CD34, CTSD, HGF, TFRC, NELL2, PSMA1, IL10, CLEC10A, CA6, KLK10, GFRA1, SEMA4D, LAMP3, TINAGL1, RELT, NPY, WFDC12, TAFA5, LBP, TYMP, ASAH2, ENG, ERBB2, SUMF2, GFAP, F9, NBL1, CA14, F2R, KLRB1, IL15, CCN1, TCN2, CHGB, LEP, TNFRSF4, TYRO3, SIRPB1, MEPE, TFF2, LRRC25, CALCA, AFP, AMY2B, CLSTN2, ENPP7, CR2, LILRA5, FABP6, FAS, DDC, IDI2, ITIH3, GGH, PTPRF, ITGA6, LRPAP1, IGFBP2, ICAM2, SORD, CNTN1, FGF5, EDIL3, BCAN, ULBP2, RARRES2, IL17A, SCGN, GUCA2A, GDF2, LYPD8, SCLY, LAMA4, TIE1, TACSTD2, ADA2, LTA, ANG, IL6R, CTSL, CALB1, IL1R1, PGLYRP1, SOST, ROBO2, SIGLEC1, MANSC1, CTRC, VWC2, MCAM, BGN, TXNDC15, CPA1, EPHA1, IL12B, TPSAB1, NID1, NPTX1, SEMA3F, SSC4D, ADAMTS16, VEGFA, GALNT7, GDNF, SULT2A1, SPINT1, CPE, ISM1, PRTN3, PDGFB, CCL14, CD70, IL10RB, EFNA1, RET, EZR, CLUL1, TNFRSF8, MATN3, TCL1B, CCL17, ANGPTL7, ICAM1, TGFBR2, AMN, SELE, TNFSF13, CD48, SCARB1, MSR1, CRTAC1, SERPINA9, IL32, CD22, RBP2, CPVL, ALCAM, LPO, IGFBP3, CDSN, SORCS2, EDAR, APOH, CA4, EPHA10, PDGFRA, VEGFD, CD177, FABP2, GLT8D2, OGN, LRIG1, PSPN, NCR1, ITGB7, CCDC80, GPR37, DCTN6, KDR, DNER, IL19, CLEC1A, CXCL14, UXS1, CPM, GAL, PILRB, CD33, CDH2, THY1, ADA, CHI3L1, TNFRSF6B, KLK14, MCFD2, GPA33, PDCD6, CD207, SFTPA1, CXCL10, PAEP, CD200R1, IGFBP1, KAZALD1, SLC39A14, DPT, LY9, IL17RB, CD302, COL1A1

Column: mmc1.xlsx-S4_LowCI_Initial_Protein_Models-Supplemental_Table_S4_Protein_models_from_initial_cohort_with_confidence_intervals_0_3
Genes (678): DDC, ART3, TGFBR3, KIRREL2, IGSF8, ADA2, COL9A1, COLEC12, ROR1, MMP9, DUSP3, INHBC, PI3, HAO1, CD59, CDH5, OMG, PSG1, CD276, STC1, MMP7, TIMP4, FABP6, IL17A, TNXB, ADAMTS8, ACVRL1, CDON, CD209, EDA2R, CALB1, FASLG, DPP6, MOG, DCTPP1, FCER2, COX5B, C4BPB, ESM1, REG3A, TINAGL1, VEGFA, CDH2, LAIR2, BCAN, FGF19, HNMT, CD8A, NPTN, CD300LF, TNFRSF11A, CCL22, FOLR3, IFNLR1, PVR, BST2, THBS2, HYOU1, AMBP, ITGB2, PON3, IL32, CST7, WFDC2, WFDC12, COPE, KIT, TMPRSS5, FCGR3B, ADA, CCL7, BOC, ACP6, PTH1R, MSLN, IL6, IGFBP7, IL1R2, CSF2RA, BTN2A1, WARS1, FGF23, SUMF2, PROC, ITGAV, LRRC25, CGREF1, CHGB, NRP1, CXCL17, PRELP, PAM, CD109, NPTX1, RET, CCL20, CALCA, IL36R, ANXA10, MB, TIMP1, KLK14, PTPRN2, ANPEP, OXT, CD274, GH2, IL2RA, PIK3IP1, NOS3, GDF2, PAEP, ASGR1, FAM3C, CD200, TIE1, VCAM1, TGFBR2, CD22, BPIFB1, IL1RN, XPNPEP2, IDI2, TNFRSF12A, SERPINE1, PIGR, RBP2, SPINK4, NT5E, CCL25, NPY, DPP10, MME, CPB1, PLXNB2, LRPAP1, ACE2, SCARB1, ENPP7, PDGFRB, IL15, CA14, DSC2, FCRL1, TREML2, GHRL, NFASC, SSC5D, SEZ6L, DPP7, GFRA3, COMP, ADAM22, CDCP1, CCL24, HSPB6, FURIN, SSB, DLK1, KLK10, OGN, SEMA3F, GFRA1, SLAMF8, CFC1, DKKL1, PDGFB, OBP2B, EPHA10, LAYN, FST, FLRT2, SCGB1A1, FCRL3, DPEP1, TSHB, CNTN3, LILRB5, CD27, CCN3, CDH6, JCHAIN, CCL8, VWC2, BST1, EDIL3, BLMH, PRTN3, EFEMP1, CA9, SPINK6, TNFRSF10A, IL18BP, CRTAC1, APOM, CXCL6, KLK1, LEFTY2, GUCA2A, ZBTB17, CLEC4G, CTSV, GCNT1, PILRA, ROBO1, THBS4, SEMA4D, ROBO2, GDNF, BCAM, KLK6, DUOX2, CA5A, MIA, PLA2G10, UMOD, LILRA5, FUCA1, ANGPTL1, SMPD1, PCOLCE, NCAM1, PDGFRA, PSPN, ANG, STC2, ALPP, SMOC2, CD200R1, PRL, GAS6, CPA1, MFAP5, CLEC4C, XCL1, CPVL, CD302, DSG4, CD177, CD300E, CTRB1, LRIG1, SIGLEC15, KRT18, NXPH1, TNC, NELL2, CEACAM21, MANSC1, IGFBP4, ITGB6, DKK3, STX6, TCN2, CHL1, TNFRSF19, NDRG1, SERPINA12, CLEC14A, VEGFD, TNFRSF11B, DCTN6, VCAN, ITGA11, ADGRG2, JAM2, CD160, NPTXR, APOH, KLRD1, ENPP5, PLA2G7, DPP4, CD58, RTN4R, KYNU, GGH, GGT5, TFPI2, CRNN, MZB1, CELA3A, FAP, B4GALT1, DLL1, RGMA, CTSO, ADGRE5, IL11, IL10RB, OSCAR, SCP2, ICAM1, NPPC, TNFRSF10C, SIGLEC1, ITM2A, LDLR, IL33R, CTSH, CDHR2, F3, LEPR, GGT1, CDH3, MFGE8, FCRL5, SIRPA, MEGF10, L1CAM, CNTN5, AOC1, CSF1, IL18RAP, ENG, BAG3, CNDP1, CRISP2, FRZB, MSMB, ENPP2, FCRL2, ICAM5, ADH4, TNFRSF8, CRTAM, ASAH2, GSTA1, CRHBP, EPHB4, TIMD4, TACSTD2, ADM, CD4, TNFSF11, IGFBP6, AGER, NOTCH3, IGFBP3, FCN2, TFRC, RETN, RGMB, OPTC, SIGLEC5, FCGR2A, CD163, DSG3, SLAMF7, TMPRSS15, ANGPTL2, CXCL1, HSD11B1, MATN3, SPARCL1, CDH17, IL17C, TFF3, FABP9, RTBDN, LAIR1, TGFBI, CCL21, TNFRSF4, CST5, PDCD1, IGFBP2, IGFBP1, LTA, SORCS2, TNFRSF13B, SELE, PLAT, CXCL13, AMBN, SMPDL3A, CD33, F7, CD93, SCGB3A2, SERPINA9, FLT3LG, TNFRSF9, CLEC11A, CD300C, CTSL, UXS1, EPO, ISM1, PTS, ANGPT2, LILRB4, ADGRB3, ADGRE2, CTSZ, ADAM23, PM20D1, ITIH3, CCL3, CST3, MCFD2, SCARB2, NTF3, COL4A1, SLC16A1, TNF, TNFRSF1A, IL1R1, REG1B, CHI3L1, TFF2, GALNT7, CR2, FABP1, IL5RA, IL17F, NBL1, SPON2, IL17RB, MMP3, CES2, SEZ6L2, SEMA7A, TFF1, NME3, LPL, LRRN1, AFP, CRX, PDCD6, ANGPTL4, DNER, OSMR, SCG2, KLK12, FSTL3, TAFA5, PROK1, PLA2G1B, CST6, GPA33, NCAN, SPP1, EPHA1, FAM3B, GALNT2, HAVCR1, ACAN, SMOC1, LILRA2, ARSA, CCL18, SNCG, IL6R, LTBR, FOLR2, KLRB1, IFNGR2, LGALS9, CLSTN2, C1QA, MILR1, CXCL9, CTSF, VWF, TPSAB1, LYPD1, IL7R, CD14, ALDH3A1, NAAA, CLPS, WIF1, TNFRSF10B, SPOCK1, MDGA1, CPA2, TNR, GLT8D2, REG4, CXADR, EFNA1, PNLIPRP2, CBLN4, LY75, SIGLEC10, ADAM15, HSPG2, CES1, PODXL2, LYPD3, CCL14, MLN, PTGDS, SIGLEC6, TLR3, GOLM2, CEACAM1, SDC1, CDH15, CNTN2, PCSK9, CD28, BAMBI, HPGDS, AGR2, RBP5, FCRL6, CRELD2, FLT4, CXCL10, FETUB, IL18R1, SLAMF6, HMOX1, PRTG, LAMA4, SIGLEC7, LILRB2, LY9, AXL, CPM, NPDC1, ICAM2, PILRB, REN, SERPINA11, B4GAT1, ACP5, PRSS2, AOC3, MEPE, IGSF3, NRP2, RRM2, AMY2A, KLK8, THY1, SPON1, LTBP2, MMP10, LILRB1, PAMR1, SOST, DPT, MSTN, CTRC, ANGPTL3, FAS, KITLG, DRAXIN, SSC4D, LEP, MARCO, CTSB, CES3, IDUA, CLUL1, ERBB4, CCL15, AGXT, LPO, GDF15, CCN4, PLAU, TNFRSF21, SCG3, ANGPTL7, SPINK1, IL3RA, CA6, CNTN4, CRH, CBLIF, RELT, CD300LG, CD207, HSP90B1, IL19, GZMA, F2R, GPC1, PCDH17, SIRPB1, CHRDL2, APLP1, ITGA5, CHIT1, HGF, MATN2, PGF, TREM2, NTRK3, COL6A3, COL18A1, HAVCR2, VWA1, TNFRSF13C, ACY1, IL12B, KAZALD1, SCLY, CD70, BAIAP2, REG1A, TNFSF13B, FABP4, EPCAM, RNASET2, NCR1, CCL19, FGF21, FABP2, CCL2, OMD, CXCL16, CNTNAP2, GRN, PRSS8, CCN5, CD48, CNTN1, CGA, IGFBPL1, TNFRSF1B, CD34, WFIKKN2, EPHX2, GH1, CRLF1, BSG, CCL23, CLEC7A, CDHR5, MYOC, SLITRK6, GFOD2, IL18, ICAM3, ODAM, CCL4, XG, PPY, AMY2B, CCL27, SLITRK2, SCARA5, LAMP3, MEP1B, CD83, MERTK, GAL, AMN, CCDC80, COL1A1, GP2, WFIKKN1, MSR1, MMP12, MEGF9, TNFRSF6B, FCRLB, EFNA4, CCL16, TYMP, ADAMTS13, VSIG4, ULBP2, KLK4, CD79B, ISLR2, CD1C, LAG3, SCARF2, PLA2G2A, KIR2DL3, IL4R, NRCAM

Column: mmc1.xlsx-S5_Validation_Cohort_1_Models-Supplemental_Table_S5_Protein_model_characteristics_generated_from_the_validation_cohort
Genes (60): CXCL5, MMP12, LAG3, MUC16, TNF, CASP8, CXCL13, CCL19, CCL8, CA9, CRTAM, PDGFRB, IL10, CXCL1, IL6, KLRD1, LGALS1, ADA, CXCL9, GZMH, ANGPT1, GZMB, CD70, PDCD1, TNFRSF4, CD83, CCL4, PTN, IL15, ADGRG1, CXCL10, IL12RB1, CX3CL1, CCL23, TNFSF12, TNFRSF12A, LGALS9, CCL20, IL18, HMOX1, EGF, GZMA, IFNG, PDCD1LG2, TNFRSF9, CD27, CCL17, KIR3DL1, NCR1, ANGPT2, VEGFA, CCL2, CD40LG, TNFSF14, CSF1, ICOSLG, CD28, CCL3, FASLG, HGF

Column: mmc1.xlsx-S6_Validation_Cohort_2_Models-Supplemental_Table_S6_Protein_model_characteristics_generated_from_the_second_validation_cohort
Genes (909): P4HB, BCAN, CLEC14A, VASN, IGFBP1, SCARB2, IL32, CGREF1, CCL25, C4BPB, ANGPTL7, TFRC, FLT3LG, GDF2, FRZB, SSC5D, TNC, CREG1, HNMT, PRELP, RETN, APOM, FETUB, MDGA1, REG4, TGFBI, TFF2, MSR1, HEBP1, PPM1A, LRP11, CD244, CD79B, MAEA, RSPO3, DBI, PSRC1, CA5A, GFOD2, PSG1, CLEC4A, TNFRSF12A, CA12, APOH, MFAP3, CPA2, SELP, CNTN4, GSAP, KRT19, CPA1, CTSD, AMN, ISM1, RCOR1, LRRC25, CSF1, CLEC11A, SDC1, GPC5, ITGAV, FCRL3, PROK1, CLEC1A, LEFTY2, NRP1, IDS, KLRB1, ADGRB3, BLMH, LIFR, PLAU, PAMR1, NCS1, NCR1, PAM, AGRN, IL17D, ANGPTL4, FABP4, ITGB2, FUCA1, PLIN1, PTS, LGALS3, L1CAM, PLA2G10, RELT, IL2RA, ACTA2, SORD, IL36R, FGF19, PKLR, TFPI2, NRP2, SCLY, C1QA, PTH1R, COMP, LYPD3, SCG2, QPCT, IL5, HS3ST3B1, CCL15, CTSL, TPT1, FCRLB, NAAA, PQBP1, C19orf12, AGXT, GH2, NAMPT, SLITRK6, TXNRD1, TPP1, SEMA7A, DLL1, LEPR, PGF, TNFRSF19, REG1A, EGFR, WIF1, MME, SCG3, ENPP5, THY1, DSG4, LTO1, ADAMTS13, LILRB4, CCL7, CD109, MMP10, CD276, IL22RA1, LCN2, CD33, COL1A1, GALNT2, OSMR, CA1, FOXO3, BMP4, NOTCH1, KLK4, KAZALD1, TIMP4, ALPP, FGFBP1, GAS6, KLK13, GGA1, LYPD8, SERPINB1, CBLIF, CHRDL1, IL18RAP, CEACAM5, IL13RA1, GFRA3, VSTM1, FBP1, FASLG, OGN, TNFSF12, CD59, SLC39A14, ODAM, ICAM5, FGFR2, BPIFB1, COPE, UXS1, RAB6B, CCL21, TIMP1, SMPDL3A, PSPN, LDLR, CRTAC1, THOP1, TNFSF10, SPINK5, SERPINA12, ANKRD54, TNFAIP8, GALNT3, LY96, CD74, PCOLCE, GP6, GPR37, CD300LF, TCN2, TGFBR2, CCL16, IFNGR2, ICAM2, CLMP, NT5E, VNN2, TXNDC15, ADCYAP1R1, TYRO3, SERPINA11, CTSS, PCSK9, POLR2F, KLK11, PLXNB2, SPOCK1, ENTPD5, GZMA, SELPLG, CD163, ENTPD2, GALNT10, CDH15, IFNLR1, CCL20, GCNT1, CHEK2, NDRG1, CCL11, IGFBP3, GGT5, CA6, TNFRSF11B, VTCN1, CD83, ARTN, NCAM1, EDA2R, FABP2, APBB1IP, CA4, IL16, TNFRSF13B, MMP12, LAP3, ITGB6, PVR, ST3GAL1, IL17C, CALB1, CD93, CA14, DKK4, RTN4R, IL34, ADGRE2, CAPG, IL17F, CD209, IGSF3, ALDH3A1, SIGLEC10, LRIG1, THBS4, CNTN2, TNR, AMY2A, CNDP1, CES1, CNTN1, CST7, HSPG2, IDUA, CNPY2, ATP6AP2, IL10RB, NOTCH3, CEACAM21, CHRDL2, PHOSPHO1, KLK8, SOD1, CST6, CRHR1, CTSF, NOS3, TSHB, IL3RA, TSPAN1, WFIKKN1, RANGAP1, RGMA, DCXR, ULBP2, IFNGR1, CTSV, SCGB1A1, CD14, CEBPB, CD177, MSTN, JAM2, PAEP, CNTNAP2, STC1, LHB, GSTA1, IKZF2, CCL8, CRTAM, PEBP1, EPS8L2, NFATC3, KLB, TMPRSS15, EFEMP1, BAG3, IGFBP2, DKK3, CKAP4, HSPB6, IL6R, CD27, MFGE8, SNCG, FOLR1, CDHR1, NECTIN4, CD200R1, CPM, CDH1, MARCO, LY9, CD38, CD300C, ICAM3, CRHBP, HYAL1, PM20D1, WFDC2, LY6D, LTBP2, CCL18, CDH17, CSF3, DPEP2, HYOU1, CRH, MASP1, EPCAM, CXCL16, LEP, PODXL2, TNFRSF1A, CFC1, CDSN, GGT1, CLSTN2, GSTA3, MANSC1, ITIH3, OPTC, CXCL17, SELE, AXL, GPA33, ADAMTS8, CD55, IL1RAP, SEMA3F, CD160, ADH4, UMOD, CDH5, SFTPA1, ART3, ESM1, PCDH17, ARNT, CCL3, BCAM, LILRA2, TNFRSF6B, EPHB6, SPINK6, SCARF1, TGFBR3, CXCL9, PSMA1, PIK3IP1, FCRL6, FST, CRX, LYPD1, ACY1, PI3, CLPS, SIGLEC5, IL13, FCER2, IL1R2, GFRA1, IL17A, NID1, LPO, IL5RA, CES2, GFAP, DUOX2, VWC2, FAP, MMP9, CD22, CA2, CRNN, REG1B, CD58, FGF21, SIRT5, FCRL1, COL9A1, IL33R, TNFRSF11A, KDR, EPHA1, APP, NECTIN2, CD28, SIGLEC9, CA11, IL19, ERBB3, CXCL12, CDHR2, HMOX1, GHRL, LILRB5, JUN, CTSO, OMG, IL18BP, RNASET2, CST3, SIGLEC6, CTSB, SCP2, CD200, CBLN4, KYNU, CEP164, MFAP5, IL11, MEGF10, PTPRS, GUSB, MATN2, RARRES2, FCN2, DRAXIN, RGMB, MTPN, ANPEP, CNTN5, F11R, EFNA1, SSB, ITGA5, TP53INP1, SIGLEC1, AGER, PLA2G15, SCARB1, IFNG, GHRHR, MRPL46, SERPINE1, PILRB, IDI2, KLK1, CCL24, DPEP1, JCHAIN, KIT, LAMP2, SLC16A1, DPP7, ARSA, HK2, PADI2, ITGB1, GUCA2A, AZU1, NCLN, KLK6, PTGDS, CHGB, DSC2, COL18A1, NPY, KCNIP4, CRLF1, DPP10, IL20, KRT5, STC2, F9, NUDT5, GPC1, FGF5, TIMD4, RUVBL1, AOC3, ADGRG1, TNF, LY75, SETMAR, AMBP, ANGPT2, DCTN6, ITGA11, GNLY, CNTN3, IL2RB, AKR1C4, TNFRSF10A, CCL14, CLEC7A, OMD, CCL19, ADAMTS16, RTBDN, CALB2, WNT9A, NPTN, LAMP3, CHI3L1, CSTB, KIRREL2, CD48, ESAM, XG, PDGFRB, KLK12, PON3, TNFRSF8, SLC39A5, GDF15, SLAMF1, LILRB2, CPVL, TNFRSF10C, CD1C, EPO, CCL22, SPINK1, CTRB1, ASGR1, KIR3DL1, MLN, CD99, EPHA2, COL6A3, CD46, WARS1, IL17RA, ICAM4, LTA, CLEC4C, ITM2A, NBL1, DSG2, F7, ITGB7, TFF1, TNFRSF21, GBP2, PIGR, ENPP7, FABP9, SERPINB8, CCL5, AFP, NELL1, IGFBP7, FAS, LTBP3, FCGR2A, RABEPK, ENTPD6, CD6, IL7R, XPNPEP2, CTSC, CCL23, CCT5, CXCL14, CDH3, MIF, TMPRSS5, PDGFA, NCAM2, LRRN1, VEGFD, PRSS8, GRPEL1, SLITRK2, HAVCR2, IGFBP4, HSD11B1, ACAN, SULT2A1, IGF2R, FSTL3, ZBTB17, SIRPB1, SLAMF6, INHBC, ST6GAL1, REN, LILRB1, MOG, RBKS, AREG, LAYN, SOST, FOLR3, CTSH, TFPI, TMSB10, ALDH1A1, B4GALT1, KRT18, CD300LG, PRTN3, PGLYRP1, GP2, ATF2, ENPP2, VSIG4, PPY, MET, EPHX2, SEZ6L2, SFTPA2, VAMP5, SLIT2, MYOC, C2, IL12B, ANG, CALCA, AHSP, CA9, B4GAT1, EPHA10, AOC1, HPGDS, ADAM23, ALCAM, VCAM1, TCL1B, NFASC, LGALS9, CD5, TNFSF13B, PCDH1, IL1RN, DPP4, EFNA4, SPP1, TNXB, FKBP7, KLRD1, TPSAB1, PBLD, CLEC10A, MEPE, PRTG, PLXDC1, COL4A1, CDC27, SFRP1, HAO1, IL4R, GRN, CCL13, SIGLEC7, IL6, CD70, SCGB3A2, C1QTNF1, TFF3, PDCD1LG2, CRIPTO, NID2, FMR1, LBP, DSG3, CPB1, PLA2G7, IL17RB, GP1BA, MIA, PNLIPRP2, MZB1, SMPD1, KITLG, ICAM1, FYB1, OSCAR, TACSTD2, FURIN, LSM1, LAG3, MMP3, MUC13, MERTK, RAB37, ERBB2, BST1, ACE2, SCGN, FCRL2, SIRPA, SEZ6L, ADAM8, PTPRF, PROC, PLA2G1B, IL18, IL15, CSF2RA, SSC4D, PLAT, CD99L2, TREML2, BAIAP2, VEGFA, CXCL10, LGALS4, ANXA10, XCL1, ACP6, MB, CES3, SPINT1, TNFRSF1B, NPPC, CDH6, RET, FAM3B, DNAJB8, ADGRE5, DDC, PEAR1, IL10RA, LAIR1, SMOC2, SPON1, CLUL1, FCGR3B, RGS8, MILR1, ADA2, FCAR, TNFRSF9, MSMB, IL10, ACP5, TNFSF11, CDCP1, CLEC4G, NCAN, MCAM, CCN3, ANGPTL2, PLTP, PLA2G2A, GLT8D2, HGF, ICOSLG, FLT4, CELA3A, NME3, GH1, MATN3, AGR3, MVK, RBP5, CHL1, CXADR, FLRT2, FABP1, F3, WFDC12, DPT, ROR1, HAVCR1, ATP6V1D, CDHR5, SLAMF7, LGMN, ADAM22, DKKL1, TPPP3, CTRC, MSLN, IGF1R, REG3A, VWA1, CCL28, ACAA1, GAL, DPP6, CHIT1, ANGPTL3, PILRA, ECE1, HSP90B1, VWF, PTPRM, CRISP2, DUSP3, PDCD1, FABP6, ITGAM, DCBLD2, CCL26, SUSD2, VMO1, GBP4, CA3, BLVRB, ANXA5, CCN5, PTPRN2, SLAMF8, SPINK4, PECAM1, TIE1, CR2, TNFRSF4, AMY2B, FCGR2B, CD207, RRM2, BST2, PDP1, SERPINA9, DLK1, IGFBP6, PRSS2, TNFRSF10B, KRT14, COLEC12, CD300E, BOC, FCRL5, PRL, TLR3, MPO, CST5, DNER, AMBN, CD164, NPTX1, CX3CL1, EPHB4, GCG, SORCS2, TCL1A, OXT, MEP1B, PARK7, ASAH2, NOMO1, OBP2B, PRCP, IL18R1, IL1R1, KIR2DL3, NEFL, NINJ1, CGA, WFIKKN2, CD4, ADA, ACTN4, LTBR, GGH, ENG, TREM2, ADAM15, SIGLEC15, MEGF9, SPARCL1, BSG, BTN2A1, TAFA5, CDON, RBP2, LAIR2, THBS2, NELL2, SOD2, AGR2, CTSZ, SFTPD, CLC, PNPT1

Column: mmc1.xlsx-S7_Final_Transformation_Factors-Supplemental_Table_S7_Final_transformation_factors_for_551_proteins
Genes (544): FASLG, ASAH2, CCL8, EFEMP1, KAZALD1, TNFSF11, CNTNAP2, CD93, SIGLEC15, FLT3LG, CDH17, IL11, BLMH, BAG3, NCAN, VWC2, PI3, LILRA2, JCHAIN, NRP1, HSP90B1, IL17RB, TACSTD2, XPNPEP2, IL1RN, TFPI2, GDF15, SMPDL3A, LILRB1, CDCP1, EPHB4, CCL19, LILRB5, SIGLEC7, PILRB, NAAA, HSPB6, ITIH3, SSC4D, CD58, ZBTB17, IGFBP1, HGF, TLR3, ODAM, SLAMF7, KLK12, GFRA1, CRH, TNFRSF9, CCL7, SCARB2, CA5A, ADGRE5, PSG1, BCAN, CFC1, TPSAB1, PRTG, KIRREL2, CES1, CCL20, LAYN, SMPD1, TNFRSF4, MATN3, FCGR3B, ANGPT2, PRSS8, PIK3IP1, DPP7, IGFBP2, ALDH3A1, TNC, WFDC2, GH1, TNFRSF13B, EPO, OGN, PDCD1LG2, FCGR2A, AGXT, GHRL, PSPN, HMOX1, WIF1, CCL22, CRHBP, SIGLEC1, RRM2, IGFBP3, OPTC, CTSZ, CSF2RA, BAIAP2, SIGLEC10, DNER, ITGAV, OSMR, CRTAM, LGALS9, INHBC, OSCAR, PLA2G2A, ANXA10, CXCL17, AOC3, PLXNB2, CBLN4, LY9, CD300C, MLN, SPP1, C1QA, CHL1, FCRL6, CGREF1, PIGR, CXCL10, GGT5, RBP2, CCL15, CD300LG, CXCL16, CCL16, TNXB, LY75, IL33R, EPHA10, CLEC7A, BST2, DPT, TNF, FABP1, GZMA, TMPRSS15, MZB1, MANSC1, CXCL9, GGT1, HPGDS, IL6R, CHRDL2, TREM2, ICAM1, CSF1, EPHX2, RET, APOH, CD109, CEACAM21, IL17F, ITGB2, IL5RA, RTBDN, XCL1, ADA, MEPE, GLT8D2, COL6A3, CD59, TNFRSF21, KIT, ICAM3, CD33, ITGB6, CD160, SSB, AMBN, MSLN, RTN4R, CD207, SIRPA, LYPD1, FCRLB, FAS, MSR1, PGF, MEGF10, FOLR3, CTSO, ICOSLG, OBP2B, SORCS2, CST5, LAIR1, SLITRK2, IFNGR2, HAVCR2, FABP9, GH2, DKKL1, NPTN, SLAMF6, TNFRSF1B, MFGE8, FCRL2, ADAMTS8, CRNN, MSTN, RGMA, ESM1, COL9A1, CD200R1, ADAM15, DRAXIN, FGF21, FCRL3, REG1B, CHGB, LAIR2, COMP, FAP, ITM2A, APOM, IL32, HAVCR1, PLAT, DLL1, SEZ6L, SPINK1, BPIFB1, SCG3, AMN, CPA1, GALNT2, CLPS, CTSH, CDHR2, SEMA7A, GPC1, ISM1, DCTN6, ADGRE2, ANG, CPA2, LAG3, MOG, PCOLCE, GUCA2A, PCSK9, FCER2, MARCO, CD4, GCNT1, PTH1R, CTRB1, CD22, FURIN, HNMT, GP2, HYOU1, CNTN5, B4GALT1, TNFRSF8, PTS, PLA2G7, FABP4, RELT, TIMP4, TNFSF13B, REN, TFRC, FETUB, IGFBP6, PCDH17, SCGB3A2, NPTX1, IGSF3, SSC5D, RGMB, AGER, CBLIF, ASGR1, FSTL3, NDRG1, CES3, ART3, CDH5, LPO, TMPRSS5, DUSP3, PNLIPRP2, IL17A, REG1A, JAM2, CALB1, CR2, KLK6, REG3A, PAMR1, NPPC, IL19, AMY2A, TAFA5, AOC1, PAEP, SEMA3F, SPINK4, ANGPTL4, CCN5, CPB1, NBL1, CD70, NCAM1, MME, IL18BP, DPP6, COL1A1, CPM, RETN, FCRL1, CTSB, AXL, LTBP2, SMOC2, LILRB2, DSG4, LEPR, CNTN2, NT5E, WARS1, ADH4, TNFRSF6B, TSHB, SERPINA12, DSG3, PPY, LRRN1, MATN2, PILRA, PLA2G1B, CCN3, TGFBI, TIMP1, EFNA1, CHIT1, EPCAM, LEP, GAS6, TNR, PROC, MEP1B, ANGPTL7, AMY2B, KRT18, CDON, FABP6, ADGRG1, SIRPB1, MMP12, HSPG2, MFAP5, SPON1, IGFBP4, TNFRSF10C, CDH6, CELA3A, THY1, L1CAM, COL4A1, FCRL5, SDC1, CCL14, NRP2, CDHR5, TCN2, BSG, FLT4, IL18, IL36R, EPHA1, VEGFD, GRN, TFF3, CRLF1, KLK4, SNCG, DPP4, NOTCH3, SERPINA9, ENPP7, CCL24, ROR1, IL7R, STC1, DKK3, LILRB4, OMD, CD163, CCL3, COPE, IL1R1, ANPEP, F7, FCN2, MDGA1, BST1, C4BPB, CCL25, CLSTN2, LYPD3, TNFRSF10B, SCGB1A1, FABP2, CA9, CST6, B4GAT1, FUCA1, KLRD1, NELL2, SOST, GFOD2, ICAM5, GFRA3, EDA2R, TGFBR3, UXS1, SELE, AFP, CDH3, DPEP1, GSTA1, CST3, CD48, PROK1, CD209, OMG, PTGDS, TFF2, CD14, ITGA5, TNFRSF1A, MERTK, MIA, CD200, WFDC12, MILR1, LTA, CGA, ACP5, MB, KITLG, IGFBP7, ACE2, FGF19, UMOD, LTBR, CD28, CRX, SLAMF8, CD177, SCP2, SIGLEC6, PDCD1, CCL21, SLITRK6, FST, DSC2, KLK8, IL10, HAO1, WFIKKN2, CD300E, CLEC4G, IL12B, DUOX2, MMP3, KLK1, SCG2, CES2, CALCA, LAMP3, TFF1, BTN2A1, VCAM1, OXT, TIMD4, TNFRSF11A, CD276, CD1C, LRIG1, GAL, CTSV, ULBP2, CDH15, CTSF, IL10RB, GGH, PRSS2, IL2RA, COL18A1, ANGPTL2, CD27, IL4R, ENPP2, CA14, MYOC, TNFRSF19, MEGF9, XG, ADGRB3, CRTAC1, CHI3L1, VWF, IL15, VSIG4, ADA2, NFASC, CNTN1, SERPINA11, THBS4, IL1R2, CXADR, LDLR, CLEC4C, THBS2, CLUL1, CD79B, ALPP, DLK1, KIR2DL3, CRISP2, ADAM22, ACY1, PTPRN2, RBP5, FLRT2, HSD11B1, KIR3DL1, IL18RAP, FAM3B, PDGFRB, F3, CD300LF, CX3CL1, NOS3, SIGLEC5, PRL, CA6, SPARCL1, BCAM, SEZ6L2, IL18R1
